Paper: PMC7901722
Gene lists read by software from the paper's tables and supplementary files (Rummagene). Names were converted to human gene symbols, whatever the organism studied; row order is not kept.

Column: CTM2-11-e345.nxml--Unnamed_1
Caption: Currently, studies on the mechanism of immune dysfunction and microenvironment in COVID‐**1**  The correlation analysis between IFITM3 and gene markers of immune cells in cancers and match normal tissuesGene markersCD8ACD8BCD3DCD3ECD2CD19CD79ACD86CD115 (CSF1R)CCL2CD68IL10INOS (NOS2)IRF5COX2 (PTGS2)CD163VSIG4MS4A4ACD66b (CEACAM8)CD11b (ITGAM)CCR7KIR2DL1KIR2DL3KIR2DL4KIR3DL1KIR3DL2KIR3DL3KIR2DS4HLA‐DPB1HLA‐DQB1HLA‐DRAHLA‐DPA1BDCA‐1 (CD1C)BDCA‐4 (NRP1)CD11c (ITGAX)T‐bet (TBX21)STAT4STAT1IFN‐g (IFNG)TNF‐a (TNF)GATA3STAT6STAT5AIL13BCL6IL21STAT3IL17AFOXP3CCR8STAT5BTGFb (TGFB1)PD‐1 (PDCD1)CTLA4LAG3TIM‐3 (HAVCR2)GZMB
Genes (39): KIR3DL1 STAT6 GZMB IRF5 KIR3DL2 CD68 CD19 KIR3DL3 CD3E STAT5B CD163 STAT1 IL21 STAT4 IL10 CD86 FOXP3 CD8B CCR8 KIR2DL1 CD8A STAT5A KIR2DS4 VSIG4 MS4A4A IL13 KIR2DL3 IL17A CD3D KIR2DL4 GATA3 LAG3 CTLA4 CCL2 CCR7 CD79A CD2 STAT3 BCL6

Column: CTM2-11-e345-s009.xlsx-Sheet1-Unnamed_1
Caption: the infiltrated immune cells are significantly different between healthy and tumors (Tables 1 and **S7**)  Supporting Information  Click here for additional data file
Genes (43): LAG3 CD68 VSIG4 CCR7 KIR3DL2 STAT6 HLA-DRA HLA-DQB1 CCL2 MS4A4A IL13 IL21 KIR2DL1 CD2 CD8B CD19 STAT4 CCR8 CTLA4 GZMB IL17A IRF5 KIR2DS4 KIR2DL3 GATA3 CD8A STAT1 CD3E BCL6 HLA-DPA1 CD86 KIR2DL4 CD3D HLA-DPB1 KIR3DL3 KIR3DL1 STAT5B IL10 STAT3 CD163 CD79A FOXP3 STAT5A
